Paper: PMC11070110
Gene lists read by software from the paper's tables and supplementary files (Rummagene). Names were converted to human gene symbols, whatever the organism studied; row order is not kept.

Column: NIHMS1985395-supplement-supp.pdf-0-Gene_Symbol
Genes (10): CD40 IFNG IL6 CCL5 CCL1 IL1B TLR2 TNF CXCL9 TNFSF13B

Column: NIHMS1985395-supplement-supp.pdf-0-Gene_Symbol_1
Genes (14): CSF1R CD36 TGFBR2 CCL26 GNAQ IL1R1 CD180 CD9 ALOX15 TLR5 GPR34 PRKCA ADORA3 FFAR4

Column: NIHMS1985395-supplement-supp.pdf-1-Receptor
Genes (10): TLR1 TLR2 CCR3 ITGB2 TNFRSF1A ITGAL TLR4 CCR1 TNFRSF1B CCR5
